Paper: PMC6712625
Gene lists read by software from the paper's tables and supplementary files (Rummagene). Names were converted to human gene symbols, whatever the organism studied; row order is not kept.

Column: 13287_2019_1374_MOESM6_ESM.docx-0-Target_gene
Caption: gene GAPDH. The list of the primers (Invitrogen, USA) is included in Additional file **6**  Table S1. List of primers used in this study. (DOCX 15 kb)
Genes (9): SMO OLIG2 SOX10 GLI3 GLI2 GAPDH MBP PLP1 GLI1

Column: 13287_2019_1374_MOESM7_ESM.xlsx-Sheet1-DEGs
Caption: > 1.2 and 49 genes as downregulated (logFC < 1.2) (Fig. 4a, Additional file **7**)  Upregulated and downregulated genes. (XLSX5 31 kb)
Genes (196): TMSB10 UQCC5 DYNC1H1 STAT3 NUCLEOLIN HNRNPC FDPS IGFBP7 TUBA1C UBXN4 NDUFA11 RPL37 CTSA FKBP2 VMP1 PEA15 CHD3 MEGF9 TAGLN SNRPG ITGB1 MT-ND2 ANAPC11 APLP1 MRPS21 SNRPC CAPZB SREK1 PRPF38B MDK RBM25 DSTN RNF181 MT-ND4 RHBDD2 PABPC1 ATP5MG TPM4 ACAT2 MT-ND3 HCFC1R1 MRPL52 RPN1 PLXDC2 ACTG2 CD47 NDUFB6 LGALS3BP SEC11A NDUFC1 NDUFS4 NTN1 TPM2 ATP6AP1 MPC2 CCND2 MAP4K4 MT-CYB MTPN APP CSTB EEF1A1 NDUFA7 FAM234A NSA2 ANP32B PSMA3 COMMD6 EBP MYH9 PLTP SNRPE PSMD4 RPL14 NDUFA6 OAZ2 RAB13 ELOC SERPINI1 WDR1 RPS18 SQSTM1 ATP5PF SNRPD2 LGALS1 ZC3H13 PSMB7 SULF1 DDX24 MT-ND6 MRPL33 EIF1 GAPDH TTC3 PSMA2 MRPL20 NDUFB9 KIF1A HSP90B1 PSMB4 COL1A1 H4C3 METAP2 PRSS23 UQCRC2 CAP1 VAMP2 MAT2A UQCR10 LSM7 DDT MT-CO1 ANXA6 TIMP2 CRABP1 RPL19 TCF25 WDR83OS LAMB1 PRDX5 TXN PALLD MT-ND5 ECE1 PRRC2C SH3BP4 IGFBP2 RPN2 BRK1 UBL5 GSTO1 OCIAD2 RPS27 LRP10 BASP1 MYL9 EIF3A FKBP1A ARPC2 MAP4 AAMDC VDAC2 SAT2 UQCRH RPS23 ATP6V1B2 NDUFA8 MRPL51 MT-ATP6 TNFRSF12A PSMB5 MT-ND1 TPM1 NDUFB7 NNMT RPS21 TUBB3 MT-ND4L C1orf54 LASP1 NEFL IGFBP5 TIMM8B SNRPF EIF3K NDUFS6 LUC7L3 SH3BGRL3 CAPN2 MT-ATP8 PNISR UCP2 PHB2 ANKRD1 MAP1B ENAH ACTR3 PPIG ITSN1 NDUFB2 S100A10 TSPAN3 KIF5C TUBB6 ATP5MJ DST SRSF11 BAZ1B TXNDC17 GDE1 NDUFB4 COX8A MYL12A DYNLT1 DBI CNN2
